Paper: PMC11017567 (part 3 of 3)
Source: Rummagene, which extracts columns of genes from supplementary tables. Genes are given as human symbols even where the study used another organism, and not in the table's order.

Column: 13293_2024_607_MOESM4_ESM.xlsx-THYM-gene
Genes (2154): A4GNT, AACS, AADACL2, AAMDC, ABCA10, ABCA5, ABCA6, ABCA9, ABCB10, ABCB11, ABCC1, ABCC12, ABCC2, ABCD4, ABCE1, ABHD14A, ABHD14B, ABHD15, ABHD16B, ABHD17A, ABHD18, ABHD2, ABHD8, ABL2, ABR, ACAA1, ACACA, ACADSB, ACAP2, ACAT1, ACBD3, ACD, ACER2, ACLY, ACR, ACSL1, ACSL4, ACSL6, ACTN2, ACTR2, ACYP2, ADAM10, ADAM22, ADAM29, ADAR, ADAT1, ADGRF1, ADH6, ADIPOR1, ADIPOR2, ADORA1, ADPRS, ADRM1, ADSS2, AFTPH, AGAP5, AGBL2, AGK, AGL, AGO2, AGO3, AGO4, AGPAT1, AGPAT2, AGPAT4, AGTPBP1, AHCTF1, AICDA, AK5, AKAP5, AKAP9, AKR1A1, AKR1B1, AKT3, ALDH6A1, ALG13, ALG14, ALKBH4, ALOX12B, ALPK1, AMACR, AMPD3, AMT, ANAPC1, ANGEL1, ANGEL2, ANGPT1, ANKEF1, ANKHD1, ANKHD1-EIF4EBP3, ANKRD13A, ANKRD17, ANKRD31, ANKRD44, ANKRD52, ANKS3, ANXA1, AP2M1, AP3B1, AP3M1, APC, APOBEC3C, APOBEC4, APOF, APOM, AR, ARAP2, AREL1, ARF6, ARFGAP2, ARFGEF1, ARFGEF2, ARFRP1, ARHGAP11B, ARID1A, ARID2, ARID3A, ARID4A, ARID4B, ARK2N, ARL3, ARL5B, ARMC1, ARMC5, ARNT2, ARRDC3, ARX, ASB16, ASH1L, ASIC1, ASMTL, ASPRV1, ASXL2, ATAD2, ATAD5, ATE1, ATF2, ATF4, ATF6, ATF7IP, ATL3, ATP11C, ATP12A, ATP13A1, ATP5IF1, ATP6V0D2, ATP6V1B2, ATP6V1C1, ATP8A1, ATR, ATRAID, ATXN2L, ATXN7L1, AURKC, AVL9, AVPR1A, AZGP1, B3GALT6, B3GAT3, B3GNT2, BAG4, BAG5, BAHD1, BAIAP2, BANF1, BARD1, BAZ1A, BAZ2A, BBS7, BCAP29, BCL2L11, BCL7C, BCORL1, BDP1, BECN1, BEND5, BEST4, BEX3, BEX4, BGLAP, BHLHA15, BICD2, BICDL2, BIRC2, BLOC1S4, BMP2K, BMP3, BORCS8-MEF2B, BPNT1, BRAF, BRCA2, BRCC3, BRIP1, BRK1, BROX, BRWD3, BSPRY, BTAF1, BTBD2, BTG2, C11orf68, C11orf87, C15orf40, C15orf61, C15orf62, C16orf46, C19orf18, C1GALT1C1, C1QTNF12, C1QTNF4, C1orf50, C1orf52, C20orf203, C20orf204, C22orf31, C22orf39, C2orf69, C5orf22, C5orf24, C8orf58, C9orf152, CACTIN, CAD, CALCOCO2, CALR, CALR3, CAMK2G, CAMTA2, CAND1, CAPN6, CAPNS1, CAPS2, CAPZB, CARMIL3, CARNMT1, CATSPERB, CAVIN3, CBFA2T2, CBX6, CBY1, CCDC102A, CCDC112, CCDC12, CCDC124, CCDC125, CCDC136, CCDC185, CCDC39, CCDC7, CCDC71, CCDC73, CCDC81, CCDC85C, CCDC89, CCDC9, CCDC93, CCM2, CCNJ, CCNO, CCNT1, CCR4, CCR8, CCSER1, CD248, CD46, CD80, CD84, CDC20B, CDC23, CDC27, CDC37, CDC42EP2, CDC42SE1, CDC42SE2, CDC73, CDH4, CDHR4, CDIPT, CDK10, CDK12, CDK13, CDPF1, CDX4, CEACAM5, CEACAM6, CEACAM7, CECR2, CELF1, CENPB, CEP135, CEP152, CEP164, CEP170, CEP295, CEP350, CEP85, CEP97, CERS5, CFAP126, CFAP144, CFAP418, CFAP90, CFDP1, CFLAR, CGAS, CGN, CGREF1, CHADL, CHAMP1, CHAT, CHD1L, CHD6, CHD8, CHIC1, CHIT1, CHKB, CHM, CHMP1A, CHMP6, CHRM5, CHST10, CHST13, CHUK, CIAO2B, CIPC, CIRBP, CISH, CKMT1A, CKMT1B, CLASP1, CLCN3, CLEC17A, CLEC18A, CLEC6A, CLIC2, CLIP1, CLK2, CLTA, CMTM3, CNGA2, CNNM4, CNPY4, CNRIP1, CNST, CNTNAP4, COA7, COG2, COG4, COL17A1, COL19A1, COL4A4, COL6A1, COL6A2, COLEC11, COMMD1, COMMD10, COMMD9, COMT, COPA, COPE, COQ4, CORO1C, CORT, COX18, COX4I1, COX4I2, CPEB2, CPEB4, CPNE3, CPNE4, CPOX, CPSF2, CPSF6, CPXM1, CR1, CRCP, CREB3, CREBRF, CREG2, CRELD2, CRTC1, CRYGN, CS, CSNK2A1, CSNK2A2, CSNK2A3, CSNK2B, CSPP1, CSRNP2, CSTPP1, CTAGE1, CTDNEP1, CTDSP1, CTNNAL1, CTSW, CTU1, CUEDC2, CUL4A, CUTA, CUX1, CWC15, CXorf38, CYB5R4, CYB5R5, CYP1A1, CYP4B1, CYP4F11, CYP4F3, CYP4F8, CYSLTR2, CZIB, DAAM1, DACT2, DALRD3, DAPP1, DARS2, DAZAP2, DBP, DCAF1, DCAF17, DCAF4L1, DCAF6, DCAF8, DCC, DCDC2B, DCST1, DCTN1, DCUN1D1, DCX, DDAH2, DDHD1, DDI2, DDOST, DDX21, DDX3X, DDX3Y, DDX43, DDX46, DDX49, DDX52, DEDD, DEMA1, DENND11, DENND1B, DENND4B, DERL1, DESI2, DHODH, DHRS12, DHRS9, DHRSX, DHTKD1, DHX29, DHX33, DICER1, DIP2A, DIP2B, DKC1, DLAT, DLD, DLST, DMAP1, DMRTC1B, DMXL1, DNA2, DNAAF2, DNAH14, DNAJB14, DNAJB5, DNAJC17, DNAJC8, DNAL4, DNTTIP1, DOCK5, DOP1B, DPEP1, DPH5, DPH7, DPM2, DPP10, DPP8, DRC12, DRD1, DRD4, DRG2, DTWD1, DTWD2, DTX3L, DUSP16, DUSP18, DUSP4, DXO, DYRK1B, DYRK3, E2F3, E4F1, ECD, ECT2, EDEM3, EDF1, EEA1, EEIG2, EFCAB13, EFEMP2, EFNB1, EGFL7, EGFL8, EHF, EIF1AX, EIF1AY, EIF2AK2, EIF2S3, EIF3A, EIF3F, EIF3G, EIF3I, EIF3L, EIF3M, EIF4G2, ELAVL4, ELF3, ELF4, ELK4, ELOF1, ELP1, ELP6, EMB, EMC4, EMC7, EMC8, EMID1, EMP3, EMSY, EMX1, ENGASE, ENKD1, ENOX2, ENPP4, ENPP6, ENTPD4, ENTPD5, ENTPD7, ENTREP3, EPHA10, EPN1, EPPIN, EPRS1, ERCC4, ERCC6, ERCC6L2, ERG28, ERI3, ERICH5, ERMARD, ERN1, ERO1A, ERP29, ESRRG, ESS2, ETFDH, ETV3, EVA1A, EVA1B, EVI2B, EXOC6, EXOC6B, EXOC8, EXOSC6, EXOSC7, FAABTP, FAAP20, FAM110D, FAM117A, FAM120A, FAM167B, FAM199X, FAM216B, FAM221A, FAM229B, FAM3A, FAM50B, FAM9B, FANCM, FASN, FASTKD1, FAU, FBF1, FBXL20, FBXL22, FBXO28, FBXO31, FBXW11, FBXW4, FCGRT, FCRL1, FCRLB, FDX2, FEM1C, FER1L5, FEZ1, FGFBP1, FGFR1OP2, FGFR3, FICD, FIGNL1, FITM1, FITM2, FIZ1, FKBP1B, FKBP2, FKBP8, FLG2, FLOT1, FLOT2, FLVCR1, FNDC9, FNIP1, FNIP2, FOXA1, FOXN2, FOXP1, FOXP2, FRA10AC1, FRS3, FSCN1, FSTL5, FUOM, FUT8, FYTTD1, G2E3, G3BP1, G3BP2, GABPB2, GABRQ, GABRR2, GAL3ST2, GAL3ST3, GALE, GALNS, GAP43, GAPVD1, GAR1, GART, GAS2L3, GATA4, GATAD2B, GATC, GATD1, GBA1, GBP7, GCC1, GCLC, GCNT4, GDAP1, GDPD1, GDPGP1, GEMIN5, GET4, GFER, GFM1, GFM2, GGT6, GIPR, GJB6, GJC2, GK, GK3, GLRA1, GLT8D1, GLUL, GMCL1, GMCL2, GMDS, GNAI2, GNAO1, GNAS, GNG11, GNL1, GNL3L, GNPTG, GNRHR, GOLGA1, GOLGA6A, GOLGA6B, GOLPH3L, GON4L, GPAT2, GPATCH11, GPATCH2, GPATCH3, GPC5, GPD2, GPHRB, GPNMB, GPR137B, GPR142, GPR15, GPR152, GPR153, GPR157, GPR174, GPR179, GPR20, GPR50, GPR62, GPR75, GPRIN1, GPS1, GPSM1, GPX1, GRAMD1B, GRIP2, GRK3, GSPT1, GSR, GSTA2, GSTCD, GSTM4, GSTO1, GTF2A1, GTF2F1, GTF2H2C, GTF2H3, GTF2I, GTF3C2, GTF3C3, GTF3C6, GYPC, GYS2, GZF1, H1-2, H2AJ, H2BC11, H2BC12, H3-3B, H3-4, H3C6, HAAO, HACD1, HACD2, HAL, HARS2, HAUS3, HCN3, HDAC9, HDDC2, HDGFL2, HEATR1, HEATR5B, HEBP2, HELB, HEPACAM2, HES4, HIC1, HIF1A, HILPDA, HIPK3, HK2, HLTF, HMBOX1, HMGCL, HMGCR, HMGCS1, HNRNPH1, HOATZ, HOMER1, HOMER3, HOXA5, HOXA6, HSBP1, HSCB, HSD11B1, HSD11B1L, HSD17B3, HSD17B8, HSFX2, HSFY2, HSP90AA1, HSPA4, HSPA9, HSPBP1, HTR4, HTRA2, HYCC1, HYI, IARS1, IARS2, IDE, IDH1, IDH3G, IER3, IFI16, IFITM2, IFT22, IFT43, IFT46, IFT56, IFTAP, IGBP1, IGFALS, IGFBP2, IGSF9B, IKBKB, IKZF3, IL17REL, IL1RAPL2, IL32, IL3RA, IL5RA, IL6ST, ILDR2, ILK, ILKAP, IMP3, IMPA1, INAFM1, INKA1, INPP4A, INSM1, INSRR, INTS11, INTS2, INTS7, IPMK, IPO9, IQCB1, IQGAP1, IRF2BP1, ISG20L2, ISLR, ISOC1, ITCH, ITGA8, ITM2C, ITPKA, ITPKB, ITPRID1, IVNS1ABP, JAGN1, JAK2, JCAD, JMJD8, JPH1, JPH3, JRKL, JUND, KANK3, KARS1, KAT5, KAT6A, KAT8, KATNA1, KATNAL2, KBTBD7, KCNB1, KCNC4, KCND3, KCNJ15, KCNS2, KCNV1, KCTD20, KCTD9, KDM1B, KDM5A, KDM5B, KDM5C, KDM5D, KDM6A, KHDC1, KHDC1L, KHDC3L, KHDC4, KHDRBS3, KHNYN, KIAA2013, KICS2, KIF25, KIF2A, KIF3A, KIF5B, KIF7, KIT, KLC1, KLC4, KLF7, KLHDC10, KLHDC3, KLHDC7A, KLHL11, KLHL12, KLHL23, KLHL24, KLHL27, KLHL33, KMT2C, KMT2E, KNL1, KNTC1, KPNA1, KPNA3, KPNB1, KRABD2, KRAS, KRT33A, KRTAP5-1, KSR2, KXD1, L2HGDH, LAMTOR1, LAMTOR5, LARP1, LARP1B, LARP4, LARP4B, LARS1, LAX1, LBP, LCAT, LCE1B, LCE1E, LCOR, LDB1, LDHD, LEMD2, LENEP, LENG1, LGALS1, LHFPL3, LHPP, LHX4, LIG4, LIMS1, LIN52, LIPA, LMAN1L, LMAN2L, LMBRD2, LMF1, LMF2, LMTK2, LNPEP, LNPK, LRFN4, LRP8, LRPAP1, LRRC18, LRRC27, LRRC30, LRRC31, LRRC47, LRRC75A, LSAMP, LTAP1, LTC4S, LTN1, LVRN, LY6G6D, LYPLA2, LYRM4, LYRM7, LYSMD1, LYSMD4, LYST, LYVE1, M6PR, MACIR, MAGED4, MAGOH, MAMDC4, MAN1A1, MAN2A1, MAP2K2, MAP3K13, MAP3K2, MAP3K9, MAPK3, MAPK6, MAPKBP1, MARCHF6, MARCHF8, MARCKS, MARK2, MARS2, MASP2, MAST2, MAT1A, MAT2A, MAT2B, MBNL3, MC2R, MCCC1, MCCC2, MCM3AP, MCM8, MCRIP1, MCTP1, MDK, ME2, MEA1, MED1, MED12, MED12L, MED13L, MED14, MED25, MEF2D, MEGF9, MEIG1, MEPCE, METTL13, METTL22, METTL2B, MFAP5, MFHAS1, MFN1, MFRP, MFSD1, MFSD2A, MFSD6, MGAT2, MGAT5, MIA2, MIA3, MIB2, MINDY2, MIS18BP1, MLANA, MLC1, MMP23B, MMP24, MOB1A, MOB2, MOCS3, MORC1, MORN2, MOSPD2, MOSPD3, MPHOSPH9, MPV17L, MR1, MRE11, MRGPRX1, MRI1, MROH8, MRPL11, MRPL14, MRPL18, MRPL2, MRPL20, MRPL28, MRPL40, MRPL41, MRPL42, MRPL48, MRPL57, MRPS9, MRTFB, MS4A10, MSANTD4, MSH3, MSMP, MSRA, MSTO1, MTCH1, MTCL3, MTCP1, MTDH, MTFR1, MTFR1L, MTHFD1, MTHFD2, MTHFS, MTM1, MTMR1, MTMR12, MTMR4, MTMR8, MTOR, MTR, MTRES1, MTRF1L, MUTYH, MVB12A, MXD1, MXD4, MYBPH, MYC, MYCBP2, MYDGF, MYEF2, MYG1, MYL12A, MYL12B, MYNN, MYO18A, MYO19, MYO3B, MYO9A, MYOM2, MYRIP, MYSM1, NAA25, NAA35, NAA50, NAA60, NADK2, NAGPA, NALF2, NANOS1, NARS1, NBL1, NBN, NCAM2, NCBP1, NCEH1, NCK1, NCKAP5, NCOA2, NCOA4, NCOA7, NCOR1, NCR3LG1, NDC1, NDN, NDRG1, NDUFAF4, NDUFS1, NEK7, NELFB, NELFE, NEMF, NEMP1, NEU3, NEXMIF, NFATC2IP, NFKBIL1, NFU1, NGRN, NHLRC2, NIBAN1, NIN, NIPAL2, NISCH, NKAIN1, NKAIN4, NKAPL, NKRF, NKX2-1, NLGN4Y, NLRP14, NME1-NME2, NME6, NMRK2, NNT, NOB1, NOC3L, NOCT, NOG, NOL12, NOL7, NOM1, NOP53, NOP9, NOS1, NOS1AP, NPAT, NPEPPS, NPR2, NQO2, NR1I2, NR2E3, NR2F1, NR6A1, NRIP2, NRM, NRN1L, NSD3, NSF, NSUN2, NT5C, NTM, NTN3, NTN5, NUAK2, NUBP2, NUDC, NUDCD1, NUDT5, NUFIP2, NUP133, NUP155, NUP205, NUP98, NUTF2, NXT1, OAT, OAZ2, OFD1, OGFOD3, OGFR, OGT, OMA1, OMG, OMP, ONECUT1, ONECUT2, OOEP, OR10AD1, OR11H4, OR14A16, OR2B3, OR52I2, OR6B2, OR8K1, ORC2, OSBPL11, OSGEPL1, OSGIN1, OSGIN2, OTUD5, OTULIN, OXER1, P2RX7, P2RY1, P2RY4, PABIR2, PABIR3, PACS2, PACSIN3, PAH, PANK3, PAPOLA, PAQR7, PARG, PARK7, PARL, PARP1, PARP14, PARP16, PARP4, PARVB, PAWR, PAXX, PBDC1, PBX3, PCBD2, PCBP4, PCDHA11, PCDHA2, PCDHA3, PCDHA4, PCDHA5, PCDHA6, PCDHA7, PCDHA8, PCDHAC1, PCDHAC2, PCDHB1, PCF11, PCGF1, PCIF1, PCM1, PCMTD1, PCNX2, PCYT1A, PDE12, PDK1, PDLIM7, PDP2, PDPR, PDS5A, PDXDC1, PDZD8, PECR, PEF1, PEX1, PEX11G, PEX14, PEX39, PEX6, PFDN5, PFDN6, PFKFB2, PGAM5, PGBD2, PGBD4, PGCKA1, PGGT1B, PGLYRP3, PHC2, PHC3, PHF20, PHF20L1, PHF6, PHF8, PHLDA3, PHPT1, PHTF2, PHYHD1, PI4K2B, PIANP, PIAS1, PIGA, PIGG, PIGL, PIGM, PIK3CB, PIK3CG, PIKFYVE, PIRT, PITX1, PIWIL2, PJVK, PKD2L2, PKHD1L1, PKIG, PLA2G3, PLAGL2, PLCD1, PLCG2, PLEKHA1, PLEKHA7, PLEKHB2, PLEKHF1, PLEKHG7, PLEKHM1, PLPBP, PLPPR4, PLXNC1, PMAIP1, PMS1, PNMA8B, PNN, PNP, PNPLA7, POC1B, POF1B, POGLUT1, POGZ, POLR1B, POLR2F, POLR2L, POLR3A, POLR3B, POLR3H, POM121, POM121L2, POMGNT2, POMK, POPDC3, PPARGC1B, PPAT, PPIB, PPIE, PPIH, PPIP5K1, PPIP5K2, PPM1B, PPM1E, PPM1H, PPM1L, PPM1M, PPP1R12B, PPP1R15B, PPP1R7, PPP2R1A, PPP2R2A, PPP2R3B, PPP2R5E, PPTC7, PRAM1, PRDM15, PRDM4, PRDX1, PRDX5, PRELID3B, PRG2, PRKAA1, PRKAR1B, PRKAR2A, PRKAR2B, PRKCSH, PRKDC, PRKRIP1, PRKX, PRMT2, PROSER1, PROSER3, PROX1, PROX2, PRPF39, PRPF6, PRR11, PRR14L, PRR15L, PRR3, PRR5, PRRC2C, PRRT1, PRSS50, PRTG, PRUNE1, PRXL2B, PSMB1, PSMD11, PSME3, PTDSS2, PTGFR, PTMS, PTOV1, PTPA, PTPN11, PTPRQ, PTRHD1, PUDP, PUS7, PUS7L, PYGO1, QTGAL, QTRT2, R3HDM2, RAB10, RAB11B, RAB11FIP1, RAB11FIP4, RAB19, RAB29, RAB2B, RAB34, RAB3A, RAB3GAP2, RAB5B, RABEP1, RAC1, RAD17, RAD18, RAD23B, RAD50, RAD54L2, RAET1G, RAI2, RALGAPA1, RALGAPA2, RALGAPB, RALGPS1, RALGPS2, RANBP3, RAP1GAP, RAP2C, RAPGEF6, RASA1, RASA2, RASGEF1B, RASIP1, RASSF3, RASSF6, RBBP5, RBBP6, RBKS, RBL1, RBM25, RBM28, RBM39, RBM41, RBM42, RBP1, RC3H2, RCOR3, RECQL, REL, RELCH, RELN, RER1, REST, RETN, RFFL, RFNG, RFX3, RFXANK, RGP1, RGS12, RGS16, RHBDD3, RHOC, RHPN2, RIC8B, RICTOR, RIF1, RING1, RIOX2, RIPPLY1, RIT1, RMI1, RMND1, RNASE1, RNASEL, RNF115, RNF145, RNF168, RNF169, RNF212, RNF24, RNF25, RNF41, RNF44, RNF6, RNPC3, ROBO3, ROR1, RPA4, RPAP3, RPE, RPF2, RPL11, RPL13, RPL13A, RPL14, RPL15, RPL18, RPL21, RPL22, RPL23, RPL24, RPL27A, RPL32, RPL5, RPL7A, RPRD2, RPS11, RPS12, RPS13, RPS15A, RPS16, RPS24, RPS25, RPS27L, RPS4Y1, RPS4Y2, RPS6KA3, RPS6KA5, RPS6KC1, RPS7, RPS9, RRAS, RRN3, RRP1B, RS1, RSPRY1, RSRC1, RTL8C, RTN4R, RUBCN, RUNDC1, RWDD1, S100A10, S100A5, SACK1G, SACS, SAMD9, SAMD9L, SAMHD1, SAP18, SAP30BP, SAR1B, SARM1, SARNP, SARS2, SART1, SAT1, SATB2, SAXO4, SBNO1, SCAF11, SCAP, SCEL, SCG3, SCGB1D2, SCRN2, SCX, SCYL1, SCYL2, SCYL3, SDE2, SDHC, SDR16C5, SEC13, SEC22C, SEC23A, SEC23IP, SEC24A, SELENOI, SELENOK, SELENOW, SEPTIN3, SERINC5, SERPINA5, SERPIND1, SERPINF1, SETDB1, SETMAR, SEZ6, SF3A2, SF3B2, SF3B5, SFXN1, SFXN5, SH3GL1, SH3RF3, SH3YL1, SHB, SHFL, SHISA5, SHPRH, SIMC1, SIPA1L3, SIX3, SKAP2, SKIC3, SKIL, SKP2, SLC13A4, SLC15A2, SLC16A13, SLC16A6, SLC19A2, SLC25A16, SLC25A26, SLC25A32, SLC25A40, SLC25A46, SLC26A9, SLC28A3, SLC2A1, SLC30A2, SLC30A4, SLC30A6, SLC30A7, SLC33A1, SLC35E3, SLC35F4, SLC36A4, SLC37A1, SLC38A9, SLC39A11, SLC39A14, SLC39A7, SLC41A1, SLC41A3, SLC43A3, SLC46A2, SLC4A3, SLC4A7, SLC4A9, SLC5A8, SLC67A2, SLC6A11, SLC6A6, SLC9A7, SLCO4C1, SLF1, SLFN5, SLTM, SLX4, SLX4IP, SMARCD3, SMC1A, SMC6, SMCHD1, SMCR8, SMG6, SMG7, SMIM14, SMIM20, SMIM8, SMS, SNAP23, SNAP91, SNRNP35, SNRPC, SNRPN, SNTA1, SNTG1, SNU13, SNX12, SNX19, SNX27, SNX29, SNX6, SOCS4, SOCS7, SON, SORD, SOS1, SP3, SPAG8, SPATA1, SPATA13, SPATA31C1, SPATA32, SPATS2, SPRING1, SPRTN, SPSB3, SPTLC2, SRCAP, SRD5A1, SREBF2, SREK1, SRFBP1, SRGAP2, SRI, SRRM2, SRSF11, SRY, SSBP3, SSU72, ST3GAL3, ST6GAL1, ST8SIA5, ST8SIA6, STAG1, STAMBPL1, STARD4, STAU2, STK11, STK25, STN1, STOML1, STPG4, STRN, STS, STXBP5, STYX, SUCNR1, SUCO, SUPT16H, SUPT3H, SURF2, SWT1, SYAP1, SYCE1L, SYF2, SYNC, SYNE2, SYNE3, SYNRG, SYT10, SYT4, SZRD1, SZT2, TAB1, TADA1, TADA2A, TADA3, TAF1A, TAF1L, TAF4, TAF5L, TAFA5, TAOK1, TAPBP, TARS2, TAS1R2, TAS1R3, TAS2R14, TAS2R30, TAS2R4, TAS2R5, TAS2R60, TAX1BP3, TBC1D17, TBC1D24, TBC1D8, TBCEL, TBR1, TBX20, TBX3, TBXA2R, TCAF1, TCEA2, TCEAL3, TCEAL4, TCEAL5, TCEAL8, TCEANC, TCF25, TCHH, TCHP, TCP11, TCP11L2, TECPR1, TEP1, TEX38, TFAP2C, TFB1M, TFB2M, TGFB1I1, TGFBRAP1, THAP2, THAP3, THAP7, THEM5, THNSL1, THOC2, TICAM1, TJP2, TJP3, TLE5, TLR1, TLR6, TMA7, TMC2, TMCC1, TMED1, TMED5, TMED7-TICAM2, TMEFF2, TMEM126A, TMEM139, TMEM140, TMEM144, TMEM14C, TMEM151B, TMEM154, TMEM167A, TMEM168, TMEM179B, TMEM18, TMEM182, TMEM184A, TMEM200B, TMEM205, TMEM208, TMEM222, TMEM223, TMEM234, TMEM240, TMEM242, TMEM258, TMEM31, TMEM38B, TMEM42, TMEM44, TMEM45B, TMEM63A, TMEM63C, TMEM64, TMEM88, TMEM8B, TMEM91, TMIE, TMLHE, TMOD1, TMOD2, TMOD3, TMPPE, TMPRSS11F, TMPRSS4, TMSB4Y, TNFAIP1, TNFRSF11B, TNFRSF6B, TNFSF11, TNFSF12, TNFSF12-TNFSF13, TNFSF14, TNFSF15, TNFSF18, TNKS, TNRC6B, TOM1, TOMM6, TOMM7, TOP1, TOP3A, TOPBP1, TOR1AIP2, TP53BP1, TP53BP2, TPD52, TPH1, TPM2, TPP1, TPR, TPRA1, TPRG1, TPSAB1, TPSB2, TPT1, TRAF5, TRAPPC10, TRAPPC11, TRAPPC2L, TRAPPC3L, TRDN, TREX1, TRIM25, TRIM34, TRIM38, TRIM44, TRIM56, TRIM66, TRIM67, TRIM68, TRIP12, TRIR, TRMT10A, TRMT112, TRMT1L, TRMT2B, TRMT6, TRNT1, TRPC5, TSC2, TSEN15, TSNAX, TSNAXIP1, TSPAN14, TSPAN4, TSPAN5, TSR1, TSR2, TSSK3, TSSK4, TSTD2, TTC13, TTC31, TTF2, TTLL1, TTLL4, TUBB6, TUBGCP4, TUSC1, TUT7, TXLNB, TXLNG, TXNDC12, TXNL4B, TXNRD1, U2AF1, U2SURP, UAP1, UBA6, UBAC2, UBALD1, UBAP2L, UBB, UBE2I, UBE2L3, UBE2W, UBE3B, UBOX5, UBQLN1, UBR2, UBR3, UBR5, UBXN1, UBXN7, UCHL5, UCK1, UEVLD, UGCG, UGT8, UHMK1, UNC13A, UPK1B, UQCC2, UQCC4, URB1, URB2, UROD, USP12, USP14, USP24, USP32, USP36, USP42, USP49, USP9Y, UTP15, UTP25, UTY, VANGL2, VCF2, VCPIP1, VDR, VENTX, VEZT, VILL, VPS13B, VPS26C, VPS33A, VPS37A, VPS4A, VPS4B, VPS50, VPS9D1, VRTN, VWDE, WASHC2C, WDPCP, WDR13, WDR17, WDR20, WDR26, WDR3, WDR31, WDR36, WDR55, WDR77, WDR83OS, WEE1, WHR1, WIPF2, WIPI2, WNK1, WNT5B, WRN, WWC1, WWP1, XAB2, XCL1, XCR1, XKR4, XPO1, XPO4, XPO7, XPOT, XRCC2, XRN1, XRN2, XRRA1, XYLB, YEATS2, YIPF3, YIPF4, YJU2, YPEL2, YTHDC2, YWHAG, YWHAZ, ZBED1, ZBTB1, ZBTB11, ZBTB18, ZBTB25, ZBTB26, ZBTB33, ZBTB37, ZBTB39, ZBTB41, ZBTB5, ZBTB6, ZC3H11A, ZC3H12D, ZC3H8, ZC3HAV1L, ZC3HC1, ZCCHC2, ZDBF2, ZDHHC20, ZDHHC21, ZDHHC23, ZDHHC9, ZFC3H1, ZFHX4, ZFP91, ZFP92, ZFR, ZFX, ZFY, ZFYVE26, ZGLP1, ZHX2, ZKSCAN1, ZKSCAN8, ZMIZ1, ZMYM2, ZNF10, ZNF107, ZNF121, ZNF124, ZNF146, ZNF169, ZNF207, ZNF224, ZNF225, ZNF233, ZNF234, ZNF236, ZNF267, ZNF275, ZNF28, ZNF281, ZNF284, ZNF317, ZNF32, ZNF324B, ZNF326, ZNF343, ZNF354C, ZNF358, ZNF366, ZNF397, ZNF41, ZNF414, ZNF428, ZNF430, ZNF446, ZNF485, ZNF497, ZNF518A, ZNF525, ZNF546, ZNF550, ZNF552, ZNF578, ZNF579, ZNF580, ZNF587, ZNF609, ZNF611, ZNF619, ZNF623, ZNF641, ZNF646, ZNF669, ZNF670, ZNF675, ZNF683, ZNF687, ZNF699, ZNF701, ZNF710, ZNF718, ZNF76, ZNF761, ZNF775, ZNF784, ZNF791, ZNF800, ZNF813, ZNF821, ZNF827, ZNF829, ZNF853, ZNF90, ZNRF1, ZNRF2, ZSCAN18, ZSCAN22, ZSWIM6, ZYX, ZZEF1

Column: 13293_2024_607_MOESM7_ESM.xls-Male_shared_KF_CBTTC_genes-AC004477_3
Genes (682): ACRBP, ADCY1, AFAP1, AFG1L, AGO4, AGTPBP1, AHI1, AKAP9, AKT3, ALG11, ALMS1, AMN1, AMY2B, ANKAR, ANKRD12, ANKRD13A, ANKRD13C, ANKRD26, ANKRD28, ANKRD31, ANKRD36, ANKRD46, APLNR, ARHGAP21, ARL17B, ASTN2, ATF7IP, ATG14, ATG5, ATXN1, BAZ2B, BCAS3, BICRAL, BIRC6, BLTP3A, BLTP3B, BOD1L1, BPTF, BRAF, BRD3, BRPF3, BRWD1, BRWD3, C12orf60, C17orf75, C19orf47, C20orf203, C2CD5, C8orf44-SGK3, C9orf85, CACNA2D3, CAMK1D, CAMK2G, CASC3, CASP8AP2, CASTOR2, CATSPERE, CCDC163, CCDC174, CCDC50, CCDC62, CCDC66, CCDC7, CCDC81, CCDC88A, CCDC91, CCNH, CD300LG, CDK12, CDKAL1, CENPC, CENPQ, CEP128, CEP192, CEP295NL, CEP41, CEP70, CEP78, CEP97, CHD6, CHD9, CHRM3, CHST1, CHST12, CILK1, CLASP2, CLTCL1, CMC1, CMTR1, CNKSR2, CNOT4, COIL, COX20, CPEB3, CPLANE1, CPSF4, CRACD, CRBN, CREB1, CRIP3, CRNKL1, CSNK1G1, CWC27, CWF19L2, CXADR, CXXC4, CYP2R1, CYTH1, DCAF7, DCTN5, DCUN1D1, DDX3Y, DDX52, DENND1B, DENND4A, DENND5B, DEPDC4, DGKB, DHRSX, DICER1, DIPK1A, DLC1, DMAC2L, DMC1, DMXL2, DOC2B, DOCK4, DOP1A, DORIP1, DPYSL3, DST, DZIP3, EBF1, EFCAB5, EIF1AY, ELAPOR2, ELF2, EML5, EPB41L5, EPG5, EPM2A, ESCO1, ETFBKMT, EXOSC3, EYS, FAF1, FAM117B, FAM120B, FAM133A, FAM13B, FAM228A, FAM228B, FBN3, FBXL20, FBXL3, FBXL5, FBXO10, FBXO11, FBXO30, FBXO9, FER, FERRY3, FHIP2A, FNIP2, FRAT1, FRS3, FYN, GAB2, GATAD2B, GDAP2, GDPD1, GJC3, GKAP1, GOSR1, GPAM, GPATCH8, GPC2, GPR137C, GPR52, GPSM2, GRK1, GTF2H5, H2AZ2, H4C3, H4C4, H4C5, HACE1, HBS1L, HCFC2, HEATR5B, HEATR6, HECTD4, HECW1, HECW2, HELZ, HEPACAM2, HFM1, HIP1R, HLTF, HMG20A, HOXC6, HOXC9, HTD2, HTR1B, HYDIN, ICA1, IFT38, INO80D, INSM2, KANSL1L, KAT6A, KAT6B, KCNB1, KCNH8, KCNIP2, KCNMB2, KDM3B, KDM5A, KDM5D, KHDC1L, KIAA0586, KIAA0825, KIAA1549, KIF13A, KLF12, KLHL11, KLHL23, KLHL24, KMT2C, KMT2E, KPNA5, KRABD1, KRABD2, KRIT1, LATS1, LCOR, LCORL, LEMD3, LIN28B, LRIG2, LRRC2, LRRC28, LRRC37B, LRRC4, LRRC57, LRRC7, LRRD1, LRRFIP2, LRRIQ3, MACF1, MACO1, MAP3K2, MAP7, MAPK8, MATN1, MCF2L2, MED1, MED13, MED13L, MED7, MEI4, METTL6, MFSD8, MGA, MGAT5, MIB1, MKRN1, MLH3, MMP15, MON2, MPPED2, MRAP, MROH8, MRPL42, MSL1, MTMR3, MTSS1, MYCBP2, MYH15, MYO9A, MYT1, MYT1L, NAA35, NCAM1, NCOA7, NDUFAF7, NEK1, NEK4, NETO2, NIPBL, NIPSNAP3B, NLGN4Y, NLN, NOXRED1, NPAT, NPEPPS, NR2C2, NRDE2, NSD3, NT5C1A, NTN3, NUP153, NUTM2D, PAG1, PALB2, PANK3, PANX2, PAPOLB, PAPOLG, PBLD, PBRM1, PCDH11Y, PCDHA12, PCDHA2, PCDHA3, PCDHA5, PCDHA8, PCDHA9, PCDHB12, PCDHB15, PCDHB16, PCDHB4, PCDHB6, PCDHB7, PCDHB8, PCDHB9, PCDHGA10, PCDHGA5, PCDHGA9, PCDHGB2, PCDHGB3, PCM1, PDE6G, PDIK1L, PDS5B, PGBD1, PHC1, PHEX, PHF12, PHF14, PHF3, PHF7, PIAS1, PIK3CA, PIWIL2, PKD1L1, PKHD1, PKIA, PKNOX1, PLCD4, PLCL2, PLCXD2, PLEKHA8, PLEKHM3, PLPPR5, PLXNA4, POMK, POU2F1, PPIL4, PPM1D, PPP1R21, PPP3CB, PRDM2, PRKACB, PRKG2, PRPF18, PRPH2, PTBP2, PTGR3, PTPN21, PTPRO, PWWP2A, PXK, QRICH1, QSER1, QTMAN, RAB30, RAD54L2, RADIL, RALGAPA1, RALGPS1, RAPGEF2, RB1CC1, RBAK, RBM12B, RBM6, RBP3, RC3H1, REPS1, RESF1, REV3L, REXO5, RGPD3, RGPD8, RGS7, RHOT1, RICTOR, RNF111, RNF115, RNF144A, RNF146, RPAP2, RPRD2, RPS4Y1, RPS6KL1, RSBN1, RSF1, RSKR, RTN4IP1, RUFY2, RUNDC3B, RUNX1T1, RWDD2A, RYBP, S100PBP, SATL1, SBF2, SCAF8, SCAPER, SCLT1, SCN2A, SESTD1, SETBP1, SETD2, SETMAR, SFMBT1, SHD, SHPRH, SIRT1, SLC12A6, SLC25A26, SLC2A11, SLC8A1, SMAD2, SMARCC2, SMIM18, SMURF2, SNAPC3, SNX13, SNX14, SOCS7, SORBS2, SOS1, SOS2, SOX4, SP4, SPAG9, SPAST, SPEN, SPIN1, SPIN4, SSH2, STAG1, STAMBPL1, STH, STOX2, STRADB, STRIP1, SUPT3H, SVBP, SYCP2L, SYN3, SYNRG, SYTL4, SZT2, TADA2A, TAF5, TANC2, TAS2R13, TAS2R19, TAS2R3, TAS2R30, TAS2R31, TAS2R43, TAS2R46, TBCEL, TCF20, TCP11L2, TCP11X2, TEFM, TERF1, TET1, TLN2, TMC2, TMCC1, TMEFF1, TMEM121B, TMEM94, TMOD1, TMSB4Y, TNF, TNR, TNRC6B, TOP2B, TRAPPC8, TRIM33, TRMT11, TSC1, TSLIG2, TSTD2, TSTD3P, TTC14, TUBGCP4, TULP4, TXNDC16, UBIAD1, UBN2, UBR1, UBR2, ULK2, UNC79, UNKL, UPB1, USP24, USP33, USP37, USP49, USP8, USP9Y, UTY, VASH2, VEZF1, VHL, VPS13A, VPS13C, VPS41, VPS50, VSTM2A, WBP2NL, WDR20, XKR6, XPO4, YAF2, YPEL1, YTHDC1, ZBED11, ZBTB20, ZBTB34, ZBTB37, ZBTB40, ZBTB5, ZBTB8B, ZC3H10, ZC3H14, ZC3H6, ZCCHC18, ZDBF2, ZDHHC17, ZFHX4, ZFP14, ZFP2, ZFP30, ZFP37, ZFP69B, ZFP90, ZFPM2, ZFY, ZKSCAN2, ZKSCAN3, ZKSCAN4, ZKSCAN5, ZKSCAN7, ZKSCAN8, ZMYM2, ZMYM4, ZNF10, ZNF100, ZNF12, ZNF138, ZNF14, ZNF17, ZNF184, ZNF189, ZNF197, ZNF208, ZNF225, ZNF248, ZNF250, ZNF28, ZNF283, ZNF285, ZNF292, ZNF318, ZNF322, ZNF324, ZNF333, ZNF334, ZNF33A, ZNF33B, ZNF34, ZNF35, ZNF354B, ZNF382, ZNF397, ZNF398, ZNF407, ZNF415, ZNF420, ZNF429, ZNF430, ZNF443, ZNF445, ZNF451, ZNF454, ZNF461, ZNF462, ZNF501, ZNF502, ZNF506, ZNF510, ZNF518A, ZNF519, ZNF527, ZNF528, ZNF529, ZNF534, ZNF540, ZNF543, ZNF546, ZNF555, ZNF564, ZNF566, ZNF571, ZNF572, ZNF573, ZNF578, ZNF594, ZNF607, ZNF609, ZNF610, ZNF624, ZNF627, ZNF638, ZNF641, ZNF654, ZNF66, ZNF662, ZNF670, ZNF675, ZNF678, ZNF680, ZNF69, ZNF699, ZNF708, ZNF711, ZNF713, ZNF717, ZNF718, ZNF721, ZNF723, ZNF724, ZNF727, ZNF730, ZNF736, ZNF737, ZNF763, ZNF778, ZNF780A, ZNF780B, ZNF782, ZNF790, ZNF800, ZNF804A, ZNF821, ZNF83, ZNF836, ZNF879, ZNF880, ZNF883, ZNF891, ZNF91, ZNF99, ZRANB1, ZSCAN12, ZSCAN16, ZSCAN2, ZSCAN21, ZSCAN23, ZSCAN26, ZSCAN29, ZSCAN9, ZUP1

Column: 13293_2024_607_MOESM7_ESM.xls-Female_shared_KF_CBTTC_genes-XIST
Genes (720): A4GALT, ABCB5, ABCC4, ABHD15, ACP6, ADAMTS1, ADAMTS14, ADAMTS4, ADCYAP1, ADGRG1, ADISSP, ADM2, ADORA2B, ADPRS, ADRA2A, ADRM1, AGA, AGK, AGPAT2, AGTRAP, AGXT, AHCY, AHRR, AIFM1, AIP, AKT1S1, ALDH3B1, ALG3, ALKBH7, ALPK1, AMPD2, ANG, ANKRD65, ANXA6, AP2S1, APEX2, APOL1, APOL2, APRT, ARL6IP4, ARMCX6, ATAD3C, ATF4, ATF5, ATP10D, ATP1B3, ATP5F1B, ATP5F1D, ATP5MC3, ATP5ME, ATP5MG, ATP6V1F, AURKAIP1, B3GAT3, BANF1, BAX, BCL2L12, BCL3, BET1L, BEX3, BIN3, BNC1, BRI3, BRMS1, BSG, BST2, BTC, C12orf56, C15orf62, C19orf53, C1QBP, C2orf81, CA12, CA5B, CALCB, CALU, CAMKMT, CAPN6, CARS1, CASP4, CAST, CCDC102A, CCDC86, CCDC9, CCNA1, CCND3, CCS, CCT7, CD14, CD151, CD274, CD28, CD320, CD40, CD63, CD72, CDC34, CDC42BPG, CDK16, CDR2, CEBPB, CHAT, CHI3L1, CHID1, CHM, CHPF, CHPF2, CIAO2B, CIB1, CILP2, CIROZ, CLDN1, CLDN23, CLDN3, CLMP, CLPP, CMBL, CMTM7, CNIH3, CNOT12, COG7, COL22A1, COL25A1, COLEC11, COLGALT2, COQ8B, COX4I1, COX6B1, COX7C, COX8A, CPLX1, CPVL, CREB3L2, CRH, CRIP2, CRTAP, CRYGD, CSNK1G2, CSTB, CTSB, CTSC, CTSD, CTSZ, CUTA, CXCL6, CXCR4, CYC1, CYSTM1, DAPK3, DBI, DCPS, DCT, DCTD, DDIT4, DDOST, DDX39A, DDX3X, DDX54, DGKQ, DHRS4L2, DHX32, DIMT1, DIO3, DLX1, DNAJC4, DNPEP, DNPH1, DOK1, DOK7, DPCD, DPP7, DTX3L, DYRK3, ECHS1, EDARADD, EDEM2, EDF1, EFCAB8, EFHC2, EFHD2, EI24, EIF1AD, EIF1AX, EIF2S3, EIF3G, EIF3I, EIF3K, EIF5A, EIF5A2, EIF5AL1, EIF6, ELOF1, EMD, EML1, ENO1, ENTREP3, EPHX4, EREG, ERP29, ESRRA, ESRRB, ETFB, EXOSC4, FAM110D, FAM117A, FAM13A, FAM162A, FAM174C, FAM20A, FASTKD4, FAT2, FAU, FBH1, FCGR2B, FDFT1, FGF10, FGFR2, FIBP, FKBP1A, FKBP1C, FKBP2, FOLR2, FPR3, FTH1, FUOM, FURIN, FUT7, GAL, GALNT10, GALNT11, GALNT12, GALNT14, GALNT2, GAMT, GAPDH, GARIN5A, GATAD2A, GCK, GDF15, GEMIN8, GFUS, GHDC, GIPC3, GLA, GLMP, GLP1R, GNA15, GNB2, GNG10, GNPDA1, GOLGA8Q, GPATCH4, GPI, GPR157, GRN, GRWD1, GSTK1, GSTP1, GTF2F1, GTF3A, GYS1, HAPLN3, HARS1, HCAR2, HCAR3, HDLBP, HERC5, HEXB, HFE, HHAT, HIGD2A, HINT1, HK1, HM13, HS3ST3B1, HS6ST1, HSD17B10, HSD17B14, HSP90AB1, HSP90B1, HSPA9, HSPB1, ID2, IDH3G, IER5L, IFI30, IGBP1, IL2RA, IMP4, INAFM1, ING1, INSYN2A, IPO4, IRF3, ITPRIP, JOSD2, JSRP1, KARS1, KCNJ12, KCNK15, KCNK5, KCNN4, KCTD11, KCTD17, KDELR1, KDM5C, KDM6A, KIF21A, KLF16, KLHL21, KLK4, KRT80, KRTCAP2, LGALS1, LIF, LILRA6, LINGO4, LMAN2, LONP1, LRRC10B, LSM4, LSM7, LTBP3, LY6E, LYPLA2, MAF, MAFF, MAGED2, MAGOH, MAGT1, MAN2A1, MANF, MAP2K2, MAP2K3, MAP2K5, MAPKAPK2, MARVELD1, MBOAT1, MCCC2, MCFD2, MDH2, MED10, MET, METRN, METTL1, MICAL2, MIF, MKNK2, MOB2, MORF4L2, MPG, MRAP2, MRPL11, MRPL17, MRPL23, MRPL36, MRPL4, MRPL51, MRPS12, MRPS15, MRPS2, MRPS24, MRPS26, MTFP1, MTX1, MYADM, MYDGF, MYG1, MYH7, MYO1E, NAA10, NAALADL1, NAB2, NABP2, NANS, NAT10, NAV2, NBDY, NCLN, NDUFA13, NDUFA7, NDUFB11, NDUFS5, NDUFS6, NDUFS8, NECTIN2, NENF, NEU1, NFAM1, NFATC1, NFKB1, NFKBIB, NGFR, NHLH1, NKPD1, NOB1, NOD1, NOP14, NOP16, NOTCH1, NPC2, NPM3, NSMAF, NSMCE1, NUCB1, NUDT16L1, NUDT9, NXT1, OAZ1, OPLAH, ORAI3, OST4, OTUB1, OXA1L, P2RY11, P2RY6, P4HB, PAM, PARM1, PARP9, PARVB, PCBD1, PCBP1, PCSK1, PCSK6, PDCD1, PDCL3, PDE10A, PDGFA, PDIA4, PDLIM1, PDRG1, PDZK1, PEMT, PFN1, PGAP6, PGM1, PHF23, PHPT1, PIGT, PIN4, PLAAT3, PLAUR, PLCH1, PLEK2, PLEKHA4, PLOD1, PLOD3, PLP2, PLTP, PMPCA, PNPLA2, POFUT1, POLR2E, POLR2H, POLR2L, PPAN, PPIA, PPIB, PPIF, PPP1CA, PPP1R17, PQBP1, PRAF2, PRDM16, PRDX4, PRDX5, PRDX6, PRELID1, PRKCSH, PRLR, PROC, PRR5, PRR7, PRSS3, PSMA1, PSMA7, PSMB4, PSMB5, PSMB6, PSMC3, PSMD13, PSMD8, PSME1, PTCH2, PTGES, PTGIR, PTGS1, PTPA, PTPMT1, PTPN1, PTX3, PUDP, PUF60, PWWP2B, PYCARD, RAB20, RAB32, RAB34, RAB36, RAB38, RAB3D, RABAC1, RAN, RANGRF, RARB, RARG, RARRES1, RASEF, RBM20, RBM38, RCN1, REEP4, RELA, RELB, RFXANK, RGL1, RGS10, RGS16, RHBDF1, RHOD, RILPL2, RIN1, RNASE1, RNASEH2C, RNASEK, RNF181, RNPEPL1, ROR1, ROR2, RPL12, RPL28, RPL35, RPL36, RPL41, RPLP1, RPLP2, RPP25L, RPP40, RPS15, RPS25, RPS26, RPS4X, RRP12, RRS1, RSPO4, RTL1, RTL8A, RTL8C, RTN4R, RUNX1, SACK1G, SBNO2, SECTM1, SEL1L3, SERF2, SH3BGRL3, SH3BP1, SH3GL1, SH3RF2, SH3RF3, SHKBP1, SIGMAR1, SIK1, SLC12A4, SLC12A7, SLC15A1, SLC17A8, SLC1A5, SLC20A1, SLC25A11, SLC25A3, SLC25A39, SLC25A43, SLC35A4, SLC36A1, SLC39A1, SLC39A13, SLC3A2, SLC45A1, SLC4A2, SLC50A1, SLC7A1, SLC7A8, SLCO1C1, SLX9, SMCO4, SMIM26, SMIM3, SNAPC2, SNRPD2, SOWAHC, SOX2, SOX9, SP110, SPATA2L, SPHK1, SSBP4, SSNA1, SSR4, ST14, ST6GALNAC3, ST6GALNAC4, STC1, STK24, STK26, STOML2, STX10, SYAP1, TAF6L, TAMALIN, TBCA, TBXA2R, TCEAL8, TCEAL9, TCIM, TCIRG1, TCTN3, TENM2, TENT5A, TGFBI, TGIF2, THAP4, THBD, THOC6, TICAM1, TIFA, TIMM17B, TIMP1, TIPE1, TLCD2, TMCO4, TMED1, TMED9, TMEM109, TMEM147, TMEM150B, TMEM161A, TMEM179B, TMEM184B, TMEM185B, TMEM208, TMEM223, TMEM255B, TMEM258, TMEM51, TMEM70, TMPRSS6, TMT1B, TMUB1, TNFAIP2, TNFRSF10B, TNFRSF12A, TNFRSF18, TNIP2, TOM1, TOMM22, TOMM34, TOP1MT, TPD52L2, TPGS1, TPI1, TPST2, TPT1, TRAF5, TRAP1, TRAPPC1, TRAPPC2, TRIB3, TRIM25, TRIM32, TRIM56, TRIP6, TRIR, TRMT112, TRPM8, TSEN34, TSPO, TTC9C, TUBA1C, TUBB6, TXLNA, TXLNG, TXN2, UBA1, UBA52, UBASH3B, UBE2Q1, UBE2V1, UFC1, UQCRH, UTP14A, UXT, VASN, VCL, VDAC1, VKORC1, VPS37C, VPS9D1, VSIG4, VWA1, WDR13, WDR45, WDR74, WDR83OS, WHAMM, WNT5A, WNT9A, WWC3, ZC3H12A, ZFP36L1, ZFX, ZNF185, ZNF217, ZNF524, ZNF787, ZNF837, ZNHIT1, ZNRD2, ZRSR2
